Paper: PMC2823687
Source: Rummagene, which extracts columns of genes from supplementary tables. Genes are given as human symbols even where the study used another organism, and not in the table's order.

Column: 1471-2164-11-20-S6.XLS-Table3_Ingenuity_Magenta-Unnamed_4
Caption: for genes that are differentially expressed between amygdala and hippocampus. For the Red module (1**6**)  Additional file 6Ingenuity Pathway Analysis for the modules of interest. Ingenuity pathway results for genes in the Red (table 1), Pink (table 2) and Magenta (table 3) modules  Click here for file
Genes (20): ALAD, ARV1, ATP2C1, BCKDHB, BUB3, CCL27, FCER1G, GLO1, H1-2, KDM5B, KLC1, MGAT3, MUL1, PRDX2, RPGRIP1, SDC4, SLC15A2, SNTA1, SULT2B1, UAP1
